Paper: PMC12264103
Source: Rummagene, which extracts columns of genes from supplementary tables. Genes are given as human symbols even where the study used another organism, and not in the table's order.

Column: 41598_2025_Article_10528.nxml-Table_1-Gene_name
Genes (40): ABAT CADPS CCT5 CD37 CENPE COL2A1 CSPG4 DCBLD2 DCN DNMT1 DOCK10 EGR2 FABP5 FABP6 GFUS GNAQ GSN GSS GTF3A GZMB HADHB ID1 IER3 IFITM1 ITGA6 NR3C2 NR5A2 PDK1 PDK4 PLCG2 PROS1 SELENBP1 SERPINA1 STAB1 TAP1 TEAD3 TNFSF4 TP53 WDR7 YARS1

Column: 41598_2025_Article_10528.nxml-Table_4-Gene_names
Genes (16): CENPE COL2A1 CSPG4 DNMT1 DOCK10 GAPDH GSN GSS GTF3A GZMB IER3 IFITM1 NR3C2 NR5A2 SELENBP1 STAB1
